Paper: PMC5803371
Gene lists read by software from the paper's tables and supplementary files (Rummagene). Names were converted to human gene symbols, whatever the organism studied; row order is not kept.

Column: nihms929121.pdf-2-Gene; nihms929121.nxml--Gene
Caption: were considered metastasis dependency genes. 6 of the 13 initial hits met this criterion (**Extended Data Table 1**)  Candidate metastasis dependency genes identified by in vivo high-throughput RNAi functional assayBACH2DOCK4F3FBXO42FLNAFOSFOSL1FOXO3GHRJUNJUNBRASSF2TMEM230
Genes (13): FBXO42, FOSL1, FOS, JUNB, F3, BACH2, RASSF2, FLNA, JUN, FOXO3, TMEM230, GHR, DOCK4

Column: NIHMS929121-supplement-4.xlsx-Sheet1-Gene
Caption: ex vivo lung culture. Cells isolated at time points indicated by dashed lines in **Supplemental Figure 2–5a**
Genes (35): HSPA5, MYC, HDAC1, ATP6AP1, PBX1, EDEM1, FBXO42, MAF, BACH2, FOSL2, FLNA, JUN, NFE2L2, PBXIP1, JUNB, XBP1, BACH1, RPA3, FOXO3, IL6R, GHR, FOS, TMEM230, FOSL1, OTUB2, JUND, NOTCH2, RASSF2, CUX1, NKX3-2, F3, SALL1, MUC1, FOSB, DOCK4

Column: NIHMS929121-supplement-3.xlsx-H3K4me1_lost-gene
Caption: targets in cell lines often overlapped with common Met-VEL targets in primary patient samples (**Table S2**)
Genes (1932): MSX1, S100A13, HOXC9, EID3, NIBAN2, MTMR9, PPP1R15A, BCL9, CCDC18, CDK1, DISP2, SLC26A2, CWF19L2, ATP5F1E, NAGS, EIF3A, NIN, MATN2, VRK1, CCDC3, NDUFS8, VARS1, RUNX1, FSTL1, ATOX1, NT5C3A, RRP15, GBX2, TENT4A, JAM2, IRX1, DCHS1, BATF3, ARAP3, DUSP23, GLS, ECHS1, NGF, DCP2, CORO1B, OTULIN, ANP32A, ZNF25, ZBTB1, DICER1, FBXL7, PQBP1, PABPC4L, KLF6, MAP3K20, CRTAC1, GLUL, TFE3, ZMAT5, MED12L, IGFBP2, ZNF622, WSB1, PDE3A, NOL7, RCN2, IL15RA, SPATA17, COX6A1, MPP4, RFX5, C2orf72, NBL1, GLIS1, PELI3, ZNF697, ADAM28, TIMP1, COPRS, CSNK1A1L, CDC42SE1, HSD17B2, HOGA1, PYGL, P4HA2, SPRY4, PCM1, EPB41L4A, MMP1, KRTAP1-5, DCUN1D5, LIN7C, TMEM88, EGLN1, HLA-DOB, CCNK, BOLA1, ARAF, COXFA4, YAP1, NUP42, RTL6, UCHL1, LIN54, MT1A, BRMS1, TTC19, MRPL2, MRPS21, CCDC122, SAMD5, CDRT4, RECK, RRAS2, CMSS1, SLC51B, VCPKMT, L2HGDH, IL6R, TMEFF2, MAPK8IP1, OSBPL8, MOB1A, NIPBL, NBPF9, SGCD, ISL2, PARPBP, WDHD1, AP2S1, OSMR, RIMS2, MAMLD1, RGS17, MRPL11, BCCIP, HS3ST3A1, MTCL1, ILF2, CCDC15, GLOD4, SMCR8, LAMA1, DDI2, RIOK3, FKBP2, HIC1, PSEN1, PELP1, TP53, DEK, MIMS1, ZCCHC10, SHCBP1, EGR2, HOXB6, PURB, BRD4, MCTP1, CCT4, RSL1D1, HS3ST3B1, HSPA1A, ZZZ3, ZNF197, SYT17, SECISBP2L, PI15, PERP, MRPS22, OSGEPL1, PGM2L1, INSYN1, SARM1, KISS1, RPS27, PUF60, MAP3K14, ERRFI1, ZXDC, CD2AP, HRH1, COL18A1, SMIM13, AKR1C2, SRGAP2B, CHRDL2, ACAP2, HOXA4, TRPV1, ITSN2, SYNE3, CHCHD5, C15orf61, HDGF, JDP2, PDE4DIP, ATL2, TOP2A, GTF3C4, MAP4K3, C11orf58, CDON, GOLGB1, RANBP17, CHMP7, BEND7, AHNAK, CREBRF, TOP3A, ZBTB40, PLAC9, H3C12, NFASC, CORO2B, TMEM161B, FZD2, POSTN, ZBTB25, LARP6, AIP, ADAMTS14, TBC1D2B, POPDC3, UBB, NDC80, TBC1D12, SLC5A3, ZNF280B, SPOP, RICTOR, MXI1, KNSTRN, OAF, HOXB5, MTMR11, HOXB4, CNTLN, ACP6, EPHA5, KTN1, KIF5B, ARHGEF26, SOS2, BNC2, NIPAL4, NINL, GPSM1, SNAPIN, NPR3, SKAP2, RRAD, WDR81, B3GALNT1, MEIOC, RARS2, PGAP4, CBL, DNAJA2, NPHP4, ZNF483, LGALS3BP, MERTK, ZNF595, GULP1, DTYMK, SH3RF3, SFMBT2, STK4, CRIPT, PDP1, CNTROB, PRAC2, INO80, KCNJ12, ZBTB10, FAM43A, PRICKLE3, BTBD1, EPB41L3, SLAIN2, ENOSF1, GCLM, PAFAH1B2, DTWD1, ERG, ZNF703, NFIL3, GAL, TACC3, CRTC2, BLM, PMS1, E2F8, CEP55, ARHGEF12, CSK, JPH2, SF3A1, MGAT2, COL5A3, RFLNB, CCL2, NEO1, ANXA11, FGF18, ICE2, SLC7A2, CLPX, MIDEAS, KCTD20, FAM114A2, HOXC4, FAR1, CYTL1, TMEM119, NDC1, GALNT14, PALM2AKAP2, CMTM1, MTA2, PDLIM7, SLCO3A1, CMKLR1, SHFL, LONRF1, FAM161B, SLIT3, SOBP, ERH, LRRK1, EEF1A2, MNS1, GOLPH3L, KCNQ5, TRIO, PXYLP1, XTBD1, RND3, TOP1, MRPL36, MYH9, ETS1, ABI3, RPP25, PSMB4, LIF, LHFPL6, RFX7, KCNG3, ZMPSTE24, CEP164, ATP2A2, SCRIB, WDR35, SAMD4A, EXOC8, SMC4, POGZ, KLF9, CCN2, YES1, RIMKLA, NPPC, PYGO1, TCF7, DOCK4, TSSC4, KIAA1671, SIX2, KCNAB3, TSHZ3, PHACTR3, ICE1, PLEKHG3, IER2, STAMBPL1, RGS10, CCDC9B, HOMER2, CEPT1, MTBP, SV2A, TMEM198, ARNT, FAM24B, ZBTB44, RPL39, ZNF695, DNAAF5, SPRED1, WRAP53, HGF, GNG12, SLC25A27, OTUD7B, MYO10, AVEN, SPOCD1, DESI2, FERMT2, UXT, TBX1, CCT5, OR2W3, WRNIP1, DCLK2, COX16, POLE2, S100A6, QSER1, CDC42BPA, MFHAS1, MED8, ITM2C, SENP2, PAQR4, CFP, MTCH1, ESM1, HSPA2, DNAJC6, CLEC2B, PLA2G4A, FLI1, STOX2, VPS18, SUMO2, CCT6A, ZCCHC24, GPNMB, RPL4, CWC15, C6orf141, PAIP1, HOXB13, G3BP1, CRY1, ARRDC3, GLI3, AMIGO1, VEGFC, SNRPE, ZEB2, KDM6B, DPYSL4, MAFK, POLR1A, GNG2, LEO1, UACA, SUSD5, FES, BDNF, LEF1, DUSP5, ADGRA2, ENSA, SATB2, TNFRSF9, TIMM29, SNX9, URB2, PRPF18, TIPARP, CTTN, PPP4R2, ADAMTS12, MACROD1, DCLRE1A, LHX2, ERBIN, TSPAN15, S100A10, FLYWCH1, PAN3, PREX1, NAA15, TWSG1, MORN2, PRAME, GPATCH2, GADD45G, STAG1, FAN1, THBS2, COL1A2, CDC5L, SMIM11, KCNMA1, EAF2, CAMK2A, ZIC2, COL16A1, ZDHHC24, SPCS3, FEM1C, GFI1, AKT3, AIDA, BOC, TRIM58, COIL, RORA, NAPG, CTSS, STRA6, SHMT1, AMDHD2, RSPO2, NDFIP1, ZBTB3, NDUFV2, SPCS1, RNF135, HASPIN, ZPR1, PDLIM4, SLCO4A1, FAM193A, EEF1E1, NIPAL1, GAS1, PLAG1, TANC2, SLC66A1, GPR176, TMEM100, POLR2M, B9D1, CFAP44, ZNHIT6, PAFAH1B1, CDYL2, LINS1, CASP7, MAP1LC3C, CTHRC1, CATSPER3, NHLRC1, ZNF488, BNIP3L, PRMT2IP, SKP2, UST, RPP30, SLC4A7, YEATS4, PRKAA1, DNAJC21, ADORA2B, IL12A, KNL1, FEM1B, TMOD3, C15orf40, ATP13A2, USP16, NTN1, LMBRD2, LRP5, FGF5, HES1, SIMC1, ANXA2R, ZBTB21, CPNE2, MLPH, ZNF365, BGN, JPH1, KIFC3, FOXD1, CSKMT, LIN7A, RNMT, JTB, SCNM1, COL6A3, RAB31, DST, CDC42EP4, KIF23, SLC41A2, CLK4, WNT3, WLS, ESF1, SERTAD4, KRTAP3-2, USP9X, MFAP2, TAP1, FOS, NHLRC2, KBTBD11, SIAH1, C1orf56, PHF14, HMX3, H2AX, DNMT3B, STYX, APBB1, RBM15B, TCF12, GSTP1, LIX1L, CD248, SOCS1, TRMT10C, APH1A, NMT1, HIF1A, MAML3, KCNF1, QPCT, PPFIBP1, COL8A2, DMRTA1, IFT20, COL23A1, CCSAP, ZNF718, NAV3, AGTR1, ZNF462, TFAP2C, PHYKPL, PSMB2, NDUFA3, BHLHE41, CLDN23, TRIM59, PCNX4, OXCT1, MTHFD1, ZKSCAN7, MCFD2, INTS3, SLC25A37, AUTS2, ASB7, TEDC1, RPL39L, SNX13, NR3C1, JADE2, GRB10, DEPDC7, TRIM9, HRAS, TARS2, TYMS, NSMCE3, ZNF367, TBL1XR1, MYBBP1A, IARS2, HECW2, KREMEN2, LMNTD2, USP38, SOCS3, CYP2R1, MAP3K7CL, MYH10, DENND2A, CYP1B1, CCDC157, ADGRB2, GOLPH3, ATG14, NECAB3, RAB13, TIMP2, RBM20, FAM193B, PKMYT1, CYTH3, TMTC3, PCCA, ZC3H10, CFAP45, VAMP4, CHCHD2, IGF2R, VPS13B, STARD13, WNT7B, TXNRD3, RRS1, MEX3B, NUP153, SLX4IP, LPIN3, GUF1, CCDC74B, INA, UBASH3B, EXOC5, GATA4, MYO1B, CEP78, HOXC5, MAPK7, TMEM65, MRPL13, EGFL8, WDR76, FGF8, TNFAIP2, OMA1, TGIF1, HOXB8, TCIRG1, ROBO3, ECPAS, DLGAP5, WASF3, FLYWCH2, PRKCE, TLCD5, FZD8, SLC10A5, NEIL3, BNIP3, ARHGAP28, NHSL2, DNAJC24, NUDT21, INSYN2B, NPPB, C17orf67, MGARP, NKX2-1, CFD, IQCJ-SCHIP1, SPATA20, AVPI1, COL27A1, PEX11G, KIAA1549L, KPNB1, SART3, BAHCC1, FAM50B, FANCG, TPM3, ZIC1, TOMM6, HSPH1, C1orf21, ARRB2, DLG5, GALNT18, TPX2, ADAM19, IRX4, TAF1A, RMP64, SCARF1, NSD1, DIDO1, RFX8, MRPL46, SIM2, CDC42, E2F7, PGK2, CBX1, FBXL18, SPOCK1, MAFF, DR1, LAYN, SCO1, RIMOC1, CDC7, RELL2, LLPH, MSC, KCNE3, SLC35F2, ALDH1A2, GPR4, MNT, SLC10A4, CREB3L4, EVI2A, CCDC34, APIP, CUZD1, PTPRM, LRPPRC, NRG1, QNG1, BIRC2, ABHD17C, NIPA1, LMO7, KIF5C, TMEM256, LRRC49, NHP2, ZNF638, DUSP1, ADAM33, PPIAL4G, SQOR, CCND3, NAP1L5, SELPLG, MAGOHB, ZIC4, MRPS17, FJX1, DNAH5, ROCK1, RPS17, B9D2, DISC1, BOLA3, SMIM3, IL10RA, ALX4, PPM1B, LPGAT1, TRAF5, TMEM158, FAAP100, PPP2R5E, AFAP1L2, BOK, OGFRL1, CBFB, LPAR3, HSPA9, P2RX5, CHST14, IRX2, PFKP, RTRAF, RIMS4, WNT2B, EDNRA, TTC23, GTPBP4, MT1M, MRGPRF, PLEKHA5, PRR7, KLF7, ASAP1, PXDC1, ZC3H15, FTL, FNIP2, BRD2, USP22, MIX23, TOX2, MICOS10-NBL1, RILP, ZEB1, SCLY, TNC, MTFMT, RAI14, HSPA8, HMGB2, GALNT6, FOXS1, OASL, PTPRQ, GLIS3, RPL26, IL31RA, CCT8, JMJD1C, CHI3L1, TRAK2, MID1, CTR9, MINAR1, NUDT19, RUMY4, SLC30A7, THOC1, SCCPDH, EXOC3, RCAN1, PSMC6, PDE12, COMMD3-BMI1, SLTM, BTF3, POLR2A, CAD, S100A3, BACH1, STK17A, RPL36AL, TCF19, RHOBTB3, DET1, CAB39, KCNK2, UBTF, EYA1, DBN1, UBLCP1, GLRB, DLX2, NDUFC1, ACBD3, CACNB1, CDX2, CHML, AKAP10, MCTS2, MAP10, USP47, TBX18, RNASEH2B, ZNF804A, GNPNAT1, RNF215, COL5A2, CEP44, GREB1L, CADM1, DCAF4L1, TCF21, GNG4, TMEM230, SLC39A1, VPS45, RMI2, ABL2, WT1, TERF2IP, ADISSP, NELFE, PKNOX2, SPART, STK17B, TEC, PSMB8, ARHGAP24, SVIL, TBPL1, PHLDB1, RFK, MPDZ, RELL1, SLAMF8, TMED9, TBCE, SPEN, NABP1, TEAD1, TNIP1, JMY, TRHDE, SNAPC1, KSR1, CSTF3, DYNC2LI1, MSX2, TRIM35, COMMD8, FNDC8, IGF2BP1, CAPN2, ZNF641, SYT14, SGCB, RXFP2, CYB5D1, NRP2, MRPS16, PDGFRB, NLE1, PPID, OLFM2, SYNM, BNC1, NSUN2, PDZD2, NRIP1, RASA3, SF3B4, LIN28B, EPHX4, HOXA3, MRPS34, AKAP5, MAFB, CROCC, RPL19, AHCTF1, ATXN7L3, HSPA1L, DMAC2L, ATP5MC2, EBF1, ARL13B, LTN1, PCSK1N, PCGF6, EIF5, PPP1R3D, COL6A2, DPY19L2, IL7R, SYNPO, TENM2, GNB4, TLCD4, NMB, TFAP2E, TTC13, FLT1, RASD1, TTI2, ITGA10, MAPK12, MAML1, ALG10, FBXO46, IRF7, DGKE, CLPTM1L, ZNF286A, ZNF624, PSMB6, NAV1, SRFBP1, TMCO4, PRSS12, TMEM80, UBL3, MRPL33, ARF6, RNF169, WSCD1, TRPS1, C11orf96, MCM8, AHR, PPP3CA, BEND4, IGHMBP2, PRPSAP2, SPRTN, S100A5, FNIP1, ASB3, IER3, LIAS, GPC1, NCBP3, NXPH2, VSIG8, MCC, SYF2, ARHGAP42, ESCO2, DYNC1H1, COLEC12, PLEC, RBM8A, KCNIP3, CARD8, CHD2, NUCLEOLIN, SYK, PARVG, CHSY1, HOXD9, DOCK5, RPUSD1, H2AC20, HMX2, RUNX2, METTL4, GRPEL2, TIGD1, ELOVL2, FBXO34, CCND1, ACTB, H2AC17, CFAP410, SEC14L2, KCNB1, SPTLC2, GLRX5, DNAAF19, FAM124B, TMEM255B, TLE2, NCR3LG1, DYNC2H1, VPS13C, ATP13A3, PRR5L, FOXC1, RSAD1, H2BC17, TOMM34, ZNF142, CRIP1, TUFT1, EGFLAM, CNNM3, NBEAL1, SLX4, TAP2, POLR3GL, RPA3, SLC8A1, ADORA1, LIMS1, CRK, CCDC43, ANTKMT, ATF3, SYDE2, SACK1G, MGA, ARL5B, FICD, DNM1, MRM3, LRRC3, ADM, CPLANE1, ACTG2, DLX1, KIAA0753, CHD1L, LRIG1, PRTG, RRM2, GDF9, MAP6D1, KMT5B, CENPQ, SAP30, NAA11, NSMCE1, MYL9, ANKRD42, ERI1, PHETA2, RPL37A, PTPN2, UFSP1, WDR70, MYO1E, ZIC5, ABCB6, TRAF6, C8orf48, TARS1, SLMAP, NEMP2, YAF2, AMPH, ACTR10, ZFAND5, FGF7, CACHD1, RAB12, ZNF660, SNX18, GRAMD1A, RMI1, ATP6V0C, MEIS2, ZNF800, CENPF, DPF3, MB21D2, TMEM51, DNPH1, TPD52, MRPL41, CCL26, ZNF239, CCDC169, MMADHC, KNOP1, MINDY2, PRKAR2A, CNIH1, DEPDC1, COL3A1, NOP56, CCDC112, LIMD2, SUB1, HOXC6, BDKRB2, DOK5, FOXF2, ZCCHC14, PDGFC, DGKD, TPRKB, ARHGAP6, EFNB3, KLHL26, AEBP1, RAB22A, ZFR, NCOR2, ZBTB35, NDUFS6, MN1, MAP4K5, ADAMTS3, RYBP, VAX1, POLR1H, TRMT2A, PTBP1, GTF2A1, MARCKS, PARP14, PWWP2A, POLR3G, LDHB, SPARC, NSD3, RFC1, WIPF1, STK32B, RARS1, PTAR1, RP2, ATG3, DIS3L2, C2CD2, MRPL42, PMP22, CCDC91, RPRML, TMEM33, ZNF639, CLMP, GADD45A, TNPO1, BROX, POLRMT, PRELID1, PRELID3B, CREBBP, SNX27, PLCE1, LRRC46, NRBP2, NUP37, MDM2, PFDN4, ANKZF1, LRR1, APBA2, GNAI1, KIF20B, ZBTB4, EBF3, CMPK2, TIMM13, SUV39H2, PA2G4, SOCS5, CEP41, ULK4, SH3GL3, CEP20, GLCE, POP1, TLR4, HLX, RPUSD2, DEDD2, ADAMTS8, BRIX1, C5orf22, TSR1, ZNF217, GAS2L1, CIBAR1, LIMS2, CCDC102B, SMG6, MYPOP, TSLIG3B, AKAP13, NIFK, COL13A1, MTX3, MARK1, IRF2BP2, IARS1, ATG2A, LYSMD2, TMEM171, EXOSC5, EYA4, HENMT1, SLC16A7, TMX1, YBX3, JCAD, PPP1R3B, COX10, MARK3, HERC2, DDX20, PPARG, ZSCAN29, CSRNP1, PPP6R3, KMT2A, EID1, ARTN, PDHX, GMFB, ARHGEF16, RSAD2, SP110, PTRH1, RAD1, DNLZ, NME3, ANP32E, SYNCRIP, CEP128, SIN3B, EIF5A, BRCA2, GATAD2B, IFNLR1, RHOU, ARFGEF2, BRF1, ERCC6L2, NUFIP1, EME2, MSANTD2, RAB39A, PHF13, ZBED8, MRPL39, ETV5, PKIG, ATPSCKMT, ATP5MG, KIRREL1, THAP4, SNAI2, MICU3, BTBD6, NIBAN1, DNAAF2, SLITRK5, NPY, MAP3K1, OSBPL6, ITGA11, KIF4B, VPS11, CXCR4, TAF5, VIM, BICC1, DPYSL3, ZNF732, BCL2L11, POGLUT3, FMNL2, AASDHPPT, STRAP, ABHD12, ADTRP, XYLT2, TIAM1, CD3D, SGK1, ZNF70, MAT2B, GFRA1, COA7, KCNAB2, LRFN4, RRAGA, CNOT3, CFAP300, CCL28, C5orf63, SCARA3, HIGD2A, FAM117B, MYO18B, ADAMTS15, FURIN, EFNB1, BRD9, HTATIP2, HYI, PRKAB2, PLAT, KLF4, DEPDC1B, CNKSR3, PRDM8, AFAP1, LEPR, RASL12, ZDHHC2, NOCT, PTBP2, CYS1, FAAP20, PAPLN, RPTOR, HLA-DMA, HNRNPK, MANF, COL6A1, USP27X, PCED1A, NOP16, PARP8, SKP1, ARSI, CNN3, TBX3, SKI, WNT5A, TIPE3, NRDE2, TMBIM1, HOXC12, NALF1, JADE3, RBM34, CTNS, RUNX3, CEP76, ANXA6, SDCCAG8, GEMIN6, PPAN-P2RY11, TEX30, DUSP15, SYP, HDAC7, LSM2, ANP32D, ARFGEF3, MAP7D1, HAND2, ZNF148, ABCE1, SLC17A9, CPT1A, EIF2S1, TGM2, PPM1K, ADRA2A, BMAL1, SSR3, GSC, HELLS, CHKA, PWWP2B, WDR43, SMCHD1, SLC71A2, NIPA2, SP3, ADAMTS2, ZNF410, PTPRJ, TBX15, FBXL17, RNF115, DDX3X, VEGFB, DUT, N4BP3, SCG2, TSC22D2, CEP83, TIMM17B, ODAD2, CITED4, RPLP1, OSR2, TMEM74, EGFR, FAM221A, SETD7, SGCE, PPARGC1B, PGM2, PPIL1, GGPS1, OGFR, SH2D4A, B4GALT7, EP400, CEMP1, APOBEC3F, CYBRD1, SPTBN1, CDKN3, LOX, KCNJ8, LRP3, GABPB2, NOG, CCKAR, LYSMD1, SH2D2A, CYCS, SLC46A3, HIPK3, ZYG11A, DENND4B, BEGAIN, G0S2, FOXF1, TWIST1, H2AC21, TSPAN13, TGFB1, FAM161A, TSC22D1, MSRA, FAM53A, CDC27, CAMK1D, LRRC59, AFG2B, SFXN1, IGF2BP2, ST3GAL4, SLC35G1, EIF2S3, ITGAV, INSIG2, UIMC1, TAGLN2, ZBTB20, SETDB1, PRP4K, LOXL2, LAMA2, SNF8, FBN2, TRMT6, ARHGAP10, MCL1, TCOF1, TRUB1, TTC1, AMFR, PRXL2C, OPA1, EPS8, FRMD6, SNAP25, SLC35A3, ZNF438, NUDT17, MME, MRPL21, DUSP10, TSPAN10, PSMB9, XPA, PTMA, FGF11, AFG3L2, OTULINL, CAPN5, EHF, KRAS, LYAR, PLEKHO1, CANX, NRN1, THAP3, IRAK3, TLNRD1, RPS13, S100A16, HOXD4, CNIH3, UBAP1L, MYPN, EMC6, SLC9A7, RAB15, GJC1, EIF3M, EMILIN2, METRN, BLTP3B, MTHFD1L, KRR1, CCDC126, TSN, NOXA1, BOD1, FOXL1, LIFR, CDC50A, CCNB2, SIPA1L3, LSM6, GABBR2, PSME3IP1, XPNPEP3, MAGEF1, BMPER, SEMA5A, STRADB, AKAP12, HOXB7, SHROOM2, TIMP4, PIK3CA, CHTOP, COL1A1, TRIM39, GCC2, GFPT2, CDK2AP2, DGKH, ICOSLG, CASTOR1, PID1, RASEF, BMP7, ELK1, GLI2, HDGFL3, PDE4B, WDR25, PELI2, MIS12, VPS72, FGFR4, CPQ, MKI67, CHERP, TMEM123, TFAP2A, RIN2, ZNF326, VAPA, SP100, RIN3, ZFHX4, ADAM12, AHRR, FXYD5, PTEN, POLR1F, PCLAF, ABLIM3, YIPF4, TIGD2, PRPF3, CCDC24, ANKRD33B, RPS29, SHROOM1, SHISAL1, TFAM, NENF, SVEP1, CEP152, FAM174B, LRRFIP1, GPR68, DDR2, SAV1, NRGN, KRABD2, ANGPT2, CTSB, RCE1, CDH6, PROCR, B3GLCT, TRIM62, BAHD1, RPAP1, ACVR1, MT2A, SDC2, NRG2, PSD3, ZFP36L2, PRMT3, CSF2, MLF1, FOSL2, MRPL54, SCN8A, JUNB, AFG2A, PC, FOXC2, TERT, RPL22, CMPK1, BTBD8, LENG1, RPP21, SEH1L, NDUFV1, POLQ, ZNFX1, PTPRU, SELENOM, DTX3L, MTRES1, GYPC, VPS13A, MYBPH, POLM, PHRF1, RASSF8, KCNIP2, SPRYD7, MGAT5B, SETD3, WDR75, NOC3L, COL9A3, MKX, ZZEF1, ADRB2, CUL3, CD44, TMEM170B, CIZ1, NICOL1, KIF27, TRIM2, TEX15, TIAM2, CDCA7, CKLF, MT1E, PIMREG, UPP1, THBS4, ATXN7L2, ARAP2, CMTM3, MRGBP, EPN2, CYP11A1, ITGA4, IRF2BP1, SLC35G2, CGN, PRKD3, KIF18A, BUB1B, DRAM2, HOXB9, HNRNPA0, ALKBH5, NECTIN3, CHTF18, C1QBP, LNPEP, ALKBH8, DACT1, HLA-DMB, NCAM1, GLO1, CHCHD10, POMP, LARGE2, TP53I11, CRABP2, PIAS3, SNPH, ROR2, GEMIN4, POTEF, PITPNM1, NEDD4, TMEM184B, NACA2, RWDD2B, IFT81, BDKRB1, VDAC1, B3GNT5, CDC42EP3, MSL2, SOCS4, PM20D2, SLC4A8, JMJD6, FUCA2, DYRK2, CEP290, MRPS30, PLOD2, KLHL21, IRX3, NEURL4, ERO1A, AGPS, SNCB, ZFHX3, MMP16, SMIM15, SMNDC1, C14orf132, ITGA3, UBTD1, ARSJ, RAP1B, MECOM, METTL15, TTC33, SP2, DOK1, FLT4, DOCK11, ATP5MK, RIN1, PGGT1B, GRAMD1B, LHFPL2, C1orf115, CEBPZ, TUSC1, HOMER1, POLR3C, PIM1, MSANTD4, CERS2, DNAJB14, FAIM, OLFML2A, PAX6, FMN1, LOXL1, EEF2, DBF4B, FAM204A, SRBD1, CEP72, C12orf75, SPDL1, UTP6, GLIPR2, PML, AGAP1, NPC2, MMUT, BMAL2, LYST, HOXC10, TRIP13, GFRA2, NID1, UBE4A, GALNT16, TWIST2, PPM1E, IL15, PHLDB2, CACNG6, TMEM14A, HBEGF, PLEK2, ACVR2B, TSPAN9, TMEM91, TBC1D10A, SLC27A4, NPM1, TGFBI, HOXC11, RDH14, LPP, GPS2, SLC12A8, PAPSS2, SPEF2, HGS, EIF3F, RNF207, NUP155, VSTM4, NEMF, RBM22, HSPA1B, H2BC21, SLC25A35, PPFIA1, PPM1A, RAMP1, RBMS1, ATP6V1D, CD82, PDE10A, THADA, PACC1, RMND1, GDNF, BUD13, HECW1, TOMM7, AFAP1L1, HOXB3, ISCA2, DOCK10, PTPN14, PITX1
